Paper: PMC13565302
Gene lists read by software from the paper's tables and supplementary files (Rummagene). Names were converted to human gene symbols, whatever the organism studied; row order is not kept.

Column: v1.xml-Table_1-Dormancy
Genes (5): LIF, VEGFA, TNFRSF11B, FGF2, IL10
